Paper: PMC10804933 (part 2 of 19)
Source: Rummagene, which extracts columns of genes from supplementary tables. Genes are given as human symbols even where the study used another organism, and not in the table's order.

Column: mmc1.xlsx-Table_S7-Unnamed_21
Genes (1270): AASS, ABCA12, ABCB4, ABCB6, ABCC11, ABHD11, ABHD3, ABTB2, ACACB, ACADS, ACBD7, ACRV1, ACSM3, ACSS3, ACTMAP, ACYP1, ADGRA1, ADGRA3, ADGRV1, ADH4, AEBP1, AEN, AFG2A, AHI1, AHSP, AIF1L, AIM2, AIRIM, AJUBA, AK5, AKNAD1, ALAS2, ALDH16A1, ALDH1A2, ALDH4A1, ALG8, ALKBH6, ANAPC2, ANG, ANKLE1, ANKRD20A1, ANKRD35, ANKRD9, ANLN, ANP32E, APCDD1L, APLF, APOBEC2, APOLD1, AR, ARHGAP11A, ARHGAP11B, ARHGAP19, ARHGAP33, ARHGEF35, ARHGEF39, ARID3C, ARL1, ARL17B, ARL6IP1, ARL6IP6, ART4, AS3MT, ASAP2, ASCL1, ASF1B, ASPDH, ASPH, ASPM, ASPN, ATAD2, ATAD5, ATG9B, AURKA, AURKB, BARD1, BAX, BCL2L12, BEND3, BEND7, BICC1, BIRC5, BLM, BLVRB, BMP7, BMPR1B, BOC, BOLA1, BORA, BORCS6, BPGM, BRCA1, BRCA2, BRD8, BRICD5, BRIP1, BRMS1, BTBD17, BTG3, BTN2A2, BTN3A3, BUB1, BUB1B, BUB3, C10orf105, C12orf60, C14orf93, C18orf54, C19orf47, C1QL1, C1R, C1orf115, C1orf226, C21orf58, C2orf66, C2orf81, C3orf52, C4orf46, C4orf51, C5, C5orf34, C6orf58, C7orf33, CA12, CA14, CA3, CALML4, CANT1, CAPN15, CASP7, CAV3, CBX2, CCDC110, CCDC121, CCDC138, CCDC14, CCDC15, CCDC150, CCDC157, CCDC163, CCDC177, CCDC18, CCDC181, CCDC74B, CCDC77, CCDC8, CCDC85C, CCL27, CCNA1, CCNA2, CCNB1, CCNB2, CCND2, CCNE1, CCNE2, CCNF, CCNP, CCT5, CDC20, CDC25A, CDC25B, CDC25C, CDC34, CDC45, CDC6, CDC7, CDCA2, CDCA3, CDCA4, CDCA5, CDCA7L, CDCA8, CDCP1, CDH23, CDH24, CDHR1, CDIN1, CDK1, CDK2, CDK5RAP2, CDK6, CDKN2C, CDKN3, CDON, CDT1, CELSR1, CENPA, CENPC, CENPE, CENPF, CENPH, CENPI, CENPK, CENPL, CENPM, CENPN, CENPO, CENPP, CENPQ, CENPS, CENPU, CENPW, CEP128, CEP135, CEP152, CEP192, CEP295, CEP44, CEP55, CEP57L1, CEP70, CEP72, CEP85, CEP97, CFAP20DC, CFAP263, CFAP58, CFAP90, CHAF1A, CHAF1B, CHEK1, CHEK2, CHODL, CHRDL1, CHST10, CHST14, CHST3, CHTF18, CIMIP2C, CIP2A, CIT, CITED1, CKAP2, CKAP2L, CKAP5, CKB, CKS1B, CKS2, CLDN10, CLEC4A, CLN6, CLNK, CLSPN, CLU, CMC2, CNR1, CNTLN, CNTRL, CNTROB, COL10A1, COL11A1, COL27A1, COL28A1, COL4A5, COL4A6, COL7A1, COL9A1, CPAMD8, CPAP, CPNE6, CPXM1, CR1L, CRB2, CREB3L4, CRHR2, CRIP3, CRISPLD1, CRNKL1, CRYZ, CSE1L, CTPS1, CTSV, CUL1, CUZD1, CYP27C1, CYYR1, DACH1, DAND5, DAPK2, DBF4, DBF4B, DCLRE1A, DDB2, DDIAS, DDX11, DDX39A, DDX60, DEFB131B, DEK, DEPDC1, DEPDC1B, DEPDC7, DERL3, DHCR24, DHFR, DHTKD1, DHX9, DIAPH3, DIO2, DIPK2A, DKKL1, DLGAP5, DLL1, DMC1, DMRTA2, DNA2, DNAJC9, DND1, DNMT1, DOT1L, DPH3, DPP4, DPYSL4, DSCC1, DSG2, DSN1, DTL, DTYMK, DUSP10, DUSP28, DYDC2, DYNC2I2, DYRK4, DZIP1L, E2F1, E2F2, E2F3, E2F7, E2F8, ECI1, ECM2, ECT2, EEF1AKMT2, EFCAB11, EFEMP2, EFHC2, EFNB1, EFNB2, EFS, EGF, EID3, EIF4EBP3, EIF5A2, ELMOD2, ELOVL2, ELP4, EMC9, EME1, EMILIN3, EMP2, EMP3, EMX1, EMX2, ENTREP3, EOMES, EPB42, EPHB4, EPHX3, EPOP, EPX, ERFE, ERI2, ESCO2, ESPL1, ESPN, ESR2, ETV2, EVA1C, EVC2, EXO1, EXO5, EXOSC8, EZH2, FAM110A, FAM111A, FAM111B, FAM167B, FAM174B, FAM181B, FAM53B, FANCA, FANCB, FANCD2, FANCD2OS, FANCG, FANCI, FANCL, FANCM, FAP, FAS, FASTKD4, FAT1, FBLN1, FBLN7, FBP1, FBXL7, FBXO43, FBXO48, FBXO5, FEN1, FGF2, FGFR2, FGFR3, FHOD3, FIMP1, FIRRM, FKBP10, FNDC1, FOXM1, FOXN4, FOXP4, FRMD6, FST, FZD1, FZD2, FZD7, FZD8, FZR1, G2E3, GADD45G, GALNT16, GAREM2, GAS1, GAS2L3, GATM, GCC1, GCNT4, GEN1, GFER, GFRA3, GGH, GINS1, GINS2, GINS4, GJC1, GJC2, GKAP1, GLI1, GLI2, GLI3, GLP1R, GLYAT, GLYATL2, GLYCTK, GMNN, GMPPB, GMPR, GMPS, GNRH1, GOLGA8O, GPC4, GPC6, GPR156, GPR171, GPR39, GPSM2, GPX3, GPX8, GRAMD1B, GRAMD1C, GRB7, GTSE1, GUCY2C, GULP1, GYPA, GYPB, GYPC, GYPE, H1-1, H1-2, H1-3, H1-5, H2AC11, H2AC12, H2AC13, H2AC15, H2AC16, H2AC17, H2AC20, H2AC21, H2AC4, H2AC7, H2AX, H2AZ1, H2AZ2, H2BC11, H2BC14, H2BC26, H2BC3, H2BC9, H2BW2, H3C10, H3C13, H3C2, H3C4, H3C7, H3C8, H4C13, H4C2, H4C6, H4C8, HAPLN1, HAUS4, HAUS5, HAUS6, HAUS8, HBA1, HBA2, HBB, HBG1, HBG2, HBM, HBQ1, HBZ, HEG1, HELLS, HEMGN, HES6, HGH1, HHAT, HHLA1, HIPK4, HJURP, HMBS, HMG20B, HMGA2, HMGB2, HMGN2, HMMR, HMSD, HNRNPU, HP1BP3, HPCAL1, HROB, HSD17B11, HSD17B13, HSPA14, HSPA4L, HTR2A, HTR2B, HUNK, HYLS1, ICAM4, IFI27L1, IFRD2, IFT122, IGFBPL1, IGSF9, IHO1, IKBIP, IL13RA2, IL17RC, IL17RE, IL1A, IL40, INCENP, INSM1, INTU, IQCC, IQGAP2, IQGAP3, ITGA2, ITGB1BP2, ITGB8, ITPRIPL1, IVNS1ABP, JADE1, JAGN1, JMJD4, JPH1, KAT5, KCNA4, KCNAB3, KCNE2, KCNG1, KCNH1, KCNJ10, KCNU1, KCTD9, KDM4D, KEL, KIAA0586, KIAA1755, KIF11, KIF14, KIF15, KIF18A, KIF18B, KIF20A, KIF20B, KIF22, KIF23, KIF24, KIF26B, KIF2C, KIF4A, KIF7, KIRREL2, KLF1, KLF15, KLHDC9, KLHL15, KLRB1, KMT5A, KNL1, KNSTRN, KNTC1, KPNA2, KRT1, KRTCAP3, L3MBTL4, LAMA1, LAMA3, LAMP5, LBR, LDHA, LDLRAD3, LGALS3BP, LHCGR, LHX2, LIFR, LIG1, LIN54, LIN9, LIPT1, LKAAEAR1, LMF2, LMNB1, LMNB2, LMOD1, LOX, LPCAT1, LRFN3, LRIG3, LRP11, LRP4, LRPAP1, LRR1, LRRC10B, LRRC26, LRRC3B, LRRC56, LRRC75B, LTBP1, LTBP3, LTBP4, LYPD1, LYPD6, MAD2L1, MAGEL2, MAGIX, MAMSTR, MANEA, MARVELD3, MAS1, MASTL, MATN4, MAZ, MBLAC1, MBNL3, MCM10, MCM2, MCM3, MCM4, MCM5, MCM6, MCM7, MCM8, MDFIC, MDK, MED12L, MED7, MED8, MEGF10, MEI1, MEI4, MEIS2, MELK, MEPCE, METTL4, MFAP2, MFAP4, MFGE8, MGAT2, MGME1, MIA, MID1, MIMS2, MINDY4, MIS12, MIS18BP1, MKI67, MLC1, MMACHC, MME, MMGT1, MMS22L, MND1, MNS1, MNX1, MORC4, MOV10, MOXD1, MPHOSPH9, MPPED2, MPST, MRPS12, MSI1, MSTO1, MTAP, MTBP, MTFR2, MTHFD2, MTMR11, MTTP, MTX1, MXD3, MXRA8, MYBL1, MYBL2, MYH11, MYH15, MYL4, MYL5, MYLK3, MYO1H, MYOZ3, MZT1, NAA80, NAALADL2, NACC2, NAPEPLD, NASP, NBPF10, NBPF14, NBPF19, NBPF26, NCAPD2, NCAPD3, NCAPG, NCAPG2, NCAPH, NCAPH2, NCOA4, NDC1, NDC80, NDE1, NEDD1, NEIL3, NEK2, NEMP1, NEMP2, NEURL1B, NEUROD4, NEUROG1, NEUROG2, NFATC4, NFE2, NFIA, NFIC, NFIX, NHLH1, NIF3L1, NIP7, NKAIN3, NMU, NOG, NOP2, NOP9, NOSTRIN, NOTCH1, NOTCH2, NOTCH2NLC, NOX4, NPIPA5, NPY, NR2C2AP, NR2E1, NR2E3, NR2F6, NSD2, NSUN7, NT5DC4, NT5M, NTNG2, NUCKS1, NUDCD2, NUF2, NUMA1, NUP155, NUP188, NUP210, NUP37, NUP43, NUP62, NUP62CL, NUSAP1, OAF, OGN, OIP5, OMA1, OMD, OR2A7, OR6A2, ORC1, ORC6, OTOS, OTX1, OVOL2, OXCT1, OXTR, P2RY1, P2RY11, P2RY14, PABIR2, PABPC1L, PAGR1, PAK4, PALM3, PANK4, PARP2, PARPBP, PASK, PAX5, PAX6, PAXIP1, PBK, PBXIP1, PCBD2, PCDHA7, PCDHB11, PCDHB12, PCDHB6, PCDHGA12, PCGF5, PCLAF, PCNA, PCSK4, PDCL, PDCL2, PDGFD, PDRG1, PELI2, PENK, PEX16, PEX2, PGAP3, PGRMC2, PHF10, PHF19, PHGDH, PHIP, PHKA1, PHOSPHO1, PI4K2B, PIDD1, PIF1, PIM1, PIM2, PIMREG, PKMYT1, PKN3, PLCB1, PLCD3, PLCE1, PLCH1, PLEKHA7, PLEKHF2, PLEKHG4, PLEKHG4B, PLIN4, PLIN5, PLK1, PLK4, PLPPR4, PLXNC1, PMFBP1, PNMA8C, PNRC2, POC1A, POC5, PODNL1, POGLUT3, POLA1, POLA2, POLD1, POLD3, POLE, POLE2, POLH, POLQ, POLR2D, POLRMT, POU3F2, POU3F3, PPM1D, PPP1R17, PPP1R35, PRADC1, PRC1, PRDM16, PRELID2, PRG4, PRIM1, PRIM2, PRKCQ, PROKR2, PROM2, PROSER2, PROSER3, PRPS2, PRR11, PRR5L, PRRT2, PRSS53, PRTFDC1, PSAT1, PSKH1, PSMC3IP, PSRC1, PTGES, PTK7, PTPN13, PTTG1, PTTG2, PTX3, PXMP2, QSER1, QSOX2, RAB23, RACGAP1, RAD18, RAD21, RAD51, RAD51AP1, RAD51AP2, RAD51B, RAD54B, RAD54L, RADX, RAMACL, RANGAP1, RASGRP1, RBBP7, RBBP8, RBL1, RBM15, RBM38, RBP5, RCC1, RCCD1, RCN1, RDM1, RECQL4, REEP4, RELT, REPIN1, REXO5, RFC2, RFC3, RFC4, RFC5, RFESD, RFWD3, RFX2, RGR, RGS16, RGS20, RGS3, RHCE, RHEB, RHPN1, RIBC2, RIN1, RNASEH2B, RNF112, RNF17, RNF227, RNF26, RNFT2, RPA1, RPP40, RRM1, RRM2, RSPH1, RTKN2, RTL5, RUMY1, RUMY2, RUMY3, RUMY4, RUVBL2, RWDD2B, S1PR3, SAC3D1, SACK1D, SAE1, SALL3, SALL4, SAP25, SAP30, SAPCD2, SASS6, SATL1, SAXO6, SCARA3, SCN5A, SCRN1, SDC2, SDC4, SDR16C5, SELENBP1, SEPHS1, SEPSECS, SEPTIN10, SERHL2, SEZ6L, SFRP1, SFRP2, SFT2D3, SFXN5, SGCG, SGO1, SGO2, SHCBP1, SHISA4, SHMT1, SHMT2, SHROOM3, SIGMAR1, SKA1, SKA2, SKA3, SLC14A1, SLC16A4, SLC16A6, SLC16A8, SLC17A8, SLC1A2, SLC1A5, SLC20A1, SLC23A1, SLC25A37, SLC25A38, SLC25A48, SLC26A6, SLC2A10, SLC2A12, SLC2A8, SLC44A3, SLC4A1, SLC4A2, SLC4A8, SLC7A3, SLC9A4, SLCO1C1, SLCO4C1, SLF1, SMAD9, SMC1A, SMC2, SMC3, SMC4, SMIM10L1, SMO, SMOC1, SMUG1, SMYD4, SNCAIP, SNX33, SOWAHB, SOX21, SPA17, SPAG5, SPATA13, SPC24, SPC25, SPDL1, SPDYE2B, SPINDOC, SPR, SPSB4, SRPX2, SSTR2, SSUH2, STARD9, STIL, STK17A, STK17B, STK3, STN1, STON2, STOX1, STRC, STXBP6, SUCO, SUV39H1, SUV39H2, SYNE2, SYT12, SYT15, SYTL4, TACC3, TAF5, TAS1R3, TBC1D1, TBC1D31, TCP10L, TEAD3, TEDC1, TEDC2, TEF, TEKT2, TENT4A, TENT5C, TEX15, TEX261, TEX9, TFAP2C, TGIF1, TGIF2, THAP9, TICRR, TIGD2, TIGD3, TIMELESS, TIMM8A, TK1, TKTL1, TLCD2, TM6SF2, TMEM116, TMEM126A, TMEM132B, TMEM132D, TMEM138, TMEM141, TMEM158, TMEM170A, TMEM186, TMEM209, TMEM216, TMEM237, TMEM38B, TMEM60, TMEM79, TMEM86B, TMEM97, TMEM98, TMPO, TMTC2, TMTC4, TMX1, TNFAIP8, TONSL, TOP2A, TOP3A, TOPBP1, TP53I13, TPTE, TPX2, TRABD2B, TRAF2, TRAIP, TRIL, TRIM21, TRIM45, TRIM58, TRIM59, TRIP10, TRIP13, TRMT9B, TROAP, TSPAN32, TSPAN6, TSPO2, TSSC4, TST, TTC23, TTF2, TTK, TTPA, TTR, TTYH3, TUBB4B, TUBB6, TUBGCP3, TUSC1, TWNK, TWSG1, TYMS, UBALD2, UBE2C, UBE2S, UBE2T, UBL4A, UBR7, UCP3, UHRF1, UQCRC1, UQCRHL, USP1, USP13, USP44, VANGL1, VCAM1, VEGFA, VRK1, VSIG10L2, WDHD1, WDR24, WDR49, WDR62, WDR64, WDR72, WDR76, WEE1, WHRN, WIPF3, WNT11, WSCD1, XKR9, XPO1, XRCC2, XRCC3, XRCC4, XYLB, YAP1, YBX3, YEATS4, ZBED1, ZBTB42, ZC2HC1C, ZCCHC4, ZFHX4, ZFPM1, ZGRF1, ZHX3, ZMAT1, ZMYM1, ZNF100, ZNF182, ZNF184, ZNF20, ZNF219, ZNF257, ZNF331, ZNF367, ZNF384, ZNF423, ZNF43, ZNF442, ZNF492, ZNF524, ZNF582, ZNF619, ZNF628, ZNF66, ZNF695, ZNF724, ZNF726, ZNF730, ZNF732, ZNF738, ZNF83, ZNF850, ZNF90, ZRANB3, ZW10, ZWINT

Column: mmc1.xlsx-Table_S7-Unnamed_22
Genes (1090): A2M, A4GALT, AADACL3, ABCA4, ABCA6, ABCA9, ABCB1, ABCC9, ABCG2, ABLIM3, ABO, ACE, ACSL5, ACTA2, ACTG2, ACTN1, ACTN4, ACVRL1, ADA, ADAD2, ADAM12, ADAM15, ADAM33, ADAMTS1, ADAMTS14, ADAMTS16, ADAMTS18, ADAMTS2, ADAMTS4, ADAMTS9, ADAMTSL2, ADCY4, ADGRA2, ADGRD1, ADGRE5, ADGRF5, ADGRL4, ADM, ADORA2A, ADORA2B, AFAP1L1, AFAP1L2, AGMO, AGPAT2, AGRN, AHNAK, AHSP, AK1, ALAS2, ALDOA, ALPK3, ALPL, ALS2CL, ALX4, ANGPT2, ANGPTL4, ANKRD37, ANO2, ANPEP, ANXA1, ANXA3, ANXA5, AOC3, AP5S1, APCDD1, APLN, APLNR, APOBEC3F, APOL2, APOL3, ARHGAP10, ARHGAP24, ARHGAP26, ARHGAP29, ARHGAP42, ARHGAP6, ARHGDIB, ARHGEF15, ARHGEF19, ARHGEF28, ARL2, ARL4A, ASB9, ASPA, ATF3, ATP10A, ATP1A2, ATP8B1, AVPR1A, AXL, B2M, B9D2, BAG3, BAMBI, BCAM, BCL6B, BDH2, BET1, BGN, BHLHE40, BMF, BMP2, BMP6, BOLA2, BSG, BTBD19, BTG2, BTNL8, BTNL9, C11orf96, C11orf98, C1QTNF1, C1orf54, C1orf74, C20orf202, C2CD4B, C4orf36, C6orf120, C6orf163, C9orf152, C9orf153, CA2, CA4, CA5A, CADPS2, CALCRL, CALD1, CALHM2, CALHM5, CALR3, CARD10, CASP10, CASP3, CAV1, CAV2, CAVIN1, CAVIN2, CAVIN3, CBLIF, CCDC102A, CCDC102B, CCDC141, CCDC170, CCDC3, CCDC68, CCDC80, CCDC85B, CCM2L, CCN1, CCN2, CCND1, CD109, CD248, CD27, CD302, CD320, CD34, CD40, CD55, CD59, CD63, CD69, CD82, CD9, CD93, CD99, CDA, CDC42EP1, CDC42EP2, CDH5, CDH6, CDKN1A, CDKN2B, CDT1, CDYL2, CETP, CFAP144, CFH, CFI, CFLAR, CFP, CGAS, CGNL1, CHST2, CIDEB, CLDN4, CLDN5, CLDN7, CLEC11A, CLEC14A, CLEC1A, CLEC2B, CLEC3B, CLEC4E, CLIC2, CLIC5, CMKLR1, CMTM3, CNGA1, CNN2, COBLL1, COL18A1, COL1A2, COL21A1, COL3A1, COL4A1, COL4A2, COL5A2, COL5A3, COL6A2, COLEC11, COLEC12, COPZ2, CORO1B, COX7A1, COXFA4L2, CPNE5, CPNE8, CPT1A, CRACDL, CRIM1, CRIP1, CRISPLD2, CRYBG3, CSPG4, CSRNP1, CSRP1, CSTB, CTHRC1, CTSH, CTSK, CX3CL1, CXCL1, CXCL12, CXCL2, CXCL3, CXCL8, CXCR2, CYB5A, CYBA, CYSLTR2, CYTH3, CYYR1, DAAM2, DAB2, DAPK3, DCBLD1, DCN, DDIT4, DDR2, DDX60, DEDD2, DENND2C, DEPP1, DEUP1, DGKH, DHH, DHRS4, DIPK2B, DISC1, DLC1, DLL4, DNAJB1, DNASE1L1, DNPEP, DOCK5, DOCK6, DOCK9, DPEP1, DPPA4, DRAM1, DSP, DUSP1, DUSP5, DUSP6, DYNLT5, DYSF, EBF1, EBI3, ECE1, ECM1, ECSCR, EDA2R, EDN1, EDN3, EDNRA, EFCC1, EFHD1, EFNA1, EFNA4, EGFL6, EGFL7, EGFLAM, EGR1, EGR2, EGR3, EHD2, EHD4, ELF4, ELK3, ELN, ELOVL1, ELOVL5, ELOVL7, ELSPBP1, EMCN, EMILIN1, EML3, EMP1, ENG, ENPEP, ENPP1, ENPP2, ENPP3, EOGT, EOLA1, EOLA2, EPAS1, EPHA1, EPHA2, EPHB4, EPHX2, EPHX4, EPOP, EPS8L2, EPSTI1, ERG, ERICH4, ERO1A, ERP27, ESAM, ESYT2, ESYT3, ETS1, ETS2, EVA1B, F2RL1, F2RL3, FAM124B, FAM162B, FAM187B, FAM20A, FAM240C, FAM241A, FAM3D, FAM43A, FAM89A, FAS, FBLN2, FBLN5, FBP1, FBXW10B, FES, FGD5, FGR, FHL3, FHL5, FIBCD1, FILIP1, FKBP10, FKBP1A, FKBP5, FKBP9, FLI1, FLNA, FLT1, FLT4, FLVCR2, FN1, FOS, FOSB, FOSL2, FOXC1, FOXC2, FOXD1, FOXF1, FOXF2, FOXL1, FOXL2, FOXL2NB, FOXQ1, FOXS1, FRMD6, FRRS1, FRZB, FSTL1, FXYD5, FYB2, FZD10, FZD4, GABRE, GADD45A, GADD45B, GALNT18, GATA2, GBP4, GCH1, GCNT4, GDF15, GDF5, GEM, GGT5, GIMAP2, GIMAP4, GIMAP5, GIMAP7, GIMAP8, GIPC3, GJA1, GJA4, GJA5, GMFG, GNA14, GNAI2, GNG11, GNGT2, GNL2, GOLGA6L2, GPCPD1, GPIHBP1, GPR146, GPR35, GPR4, GPR65, GPT, GPX7, GPX8, GRAMD2B, GRAP, GRB7, GRM8, GRPEL2, GRWD1, GSG1, H2AC16, H2AJ, HAPLN3, HBA1, HBA2, HBB, HBD, HBEGF, HBG1, HBG2, HBZ, HCAR1, HELZ2, HEPH, HES1, HES4, HEY2, HEYL, HHEX, HIC1, HIGD1B, HLX, HMCN1, HRCT1, HSPA12B, HSPA2, HSPB1, HSPD1, HSPG2, HSPH1, HTR1F, HTRA3, HYAL2, ICAM1, ICAM2, ICOSLG, ID1, ID3, IER2, IER5L, IFFO2, IFI27, IFI44L, IFI6, IFITM1, IFITM2, IFITM3, IFNAR2, IGFBP1, IGFBP3, IGFBP4, IGFBP7, IKBKE, IL15, IL15RA, IL1R1, IL32, IL34, IL40, IL4R, INPP5D, INSC, INSIG1, IRAG1, IRGM, ISG15, ITGA1, ITGA10, ITGA11, ITGA4, ITGA5, ITGA6, ITIH5, ITM2A, ITPKA, ITPKB, ITPR3, ITPRID2, ITPRIP, ITPRIPL2, JAML, JCAD, JUN, JUNB, KANK2, KANK3, KCNE1, KCNE4, KCNJ2, KCNJ8, KCNK3, KDR, KIAA0040, KIAA1671, KL, KLF2, KLF4, KLF6, KLF9, KLHDC8B, KRT18, LAMA2, LAMA4, LAMB1, LAMB2, LAMC1, LAMC3, LATS2, LAYN, LDLRAD2, LEF1, LGALS1, LIMK2, LIMS2, LLGL2, LMCD1, LMO2, LOC107983987, LONRF3, LRRC32, LRRC36, LSR, LTBR, LTK, LUM, LURAP1L, LYL1, MADCAM1, MAFF, MAFK, MAP2K3, MAP3K11, MAP4K2, MAPK12, MARS2, MARVELD2, MAST4, MATN2, MATN3, MBOAT4, MCAM, MCL1, MECOM, MELTF, MFAP2, MFNG, MFSD2A, MGARP, MGST2, MINDY1, MIOX, MLEC, MLKL, MMP25, MMP28, MMRN2, MOCS1, MPV17L2, MSMP, MSN, MSR1, MSRB1, MSRB3, MT1E, MT1F, MT1X, MT2A, MTFP1, MTUS1, MUC12, MUSTN1, MX1, MYADM, MYCBPAP, MYCT1, MYH9, MYL12A, MYL4, MYL9, MYLK2, MYO10, MYO1B, MYO1E, MYO5C, MYOF, MYOM2, MYZAP, NAALADL1, NAMPT, NANOG, NAT2, NCF1, NECTIN2, NEDD9, NFKB2, NFKBIA, NHERF2, NHERF4, NHS, NHSL2, NID1, NID2, NINJ2, NIPAL2, NKD1, NKD2, NKX2-1, NKX3-2, NLRC3, NMI, NOD1, NODAL, NOS3, NOSTRIN, NOTCH3, NOX4, NPIPA7, NPIPB3, NPIPB4, NPIPB5, NR3C1, NR4A1, NRARP, NRP2, NTF3, NUAK2, NUPR1, OAS3, OCEL1, OLAH, OLFML2A, OR2F1, ORAI3, OSMR, OSTF1, P2RY1, PABPC4L, PADI6, PALD1, PALMD, PAMR1, PAPSS2, PARD6A, PARP12, PARVA, PARVB, PAWR, PAX2, PCBD1, PCBP3, PCDH12, PCDH18, PCDHGB5, PCDHGC3, PCOLCE, PDE3A, PDE6G, PDE7B, PDE8A, PDE8B, PDGFB, PDGFRB, PDLIM1, PDLIM2, PDLIM5, PDLIM7, PDXK, PEAR1, PECAM1, PELO, PET117, PFN1, PGF, PGGHG, PGM2, PGM5, PHLDB2, PIERCE1, PIEZO1, PIGA, PIK3R6, PINK1, PLA1A, PLAAT3, PLAC9, PLAT, PLEKHF1, PLEKHG1, PLEKHG3, PLLP, PLOD1, PLP2, PLSCR1, PLSCR4, PLXDC1, PLXND1, PMAIP1, PMP22, PNP, PODN, PODXL, POLD4, POLR1F, POLR2L, POMP, PON2, PON3, PPARD, PPIC, PPM1H, PPP1R14A, PPP1R15A, PPP1R1C, PRDM1, PRELP, PREX2, PRKAR1A, PRKCH, PRMT2IP, PRND, PROCR, PROSER2, PRRX1, PRSS3, PRX, PRXL2A, PSEN2, PSME1, PTGDR2, PTGS2, PTH1R, PTP4A3, PTPN14, PTPRB, PUS3, PXDC1, PXDNL, PXN, PYCR3, QPCT, RAB13, RAB32, RAB37, RAMP2, RAMP3, RAPGEF4, RAPGEF5, RASD2, RASEF, RASGRP3, RASIP1, RASL12, RASSF1, RASSF3, RBMS2, RBMS3, RBP1, RBPMS, RBPMS2, RCSD1, RDH10, RELB, RELL1, RERGL, RFTN1, RFX8, RGCC, RGN, RGS3, RGS4, RGS5, RHBDF1, RHOB, RHOC, RHOG, RHOJ, RNF144B, RNF152, ROBO4, ROR1, RP1, RRAD, RRAS, RREB1, RUMY2, RUNX3, S100A10, S100A11, S100A13, S100A16, S1PR1, S1PR3, S1PR4, SAMD12, SAMD9L, SAMM50, SCARF1, SDF2L1, SEC14L1, SEC14L4, SEC14L6, SEL1L2, SELE, SELENBP1, SEMA3G, SEMA5A, SERPINB6, SERPINE1, SERPING1, SERPINH1, SERTAD1, SETD9, SGPP2, SH2D3C, SH3TC2, SHANK3, SHC1, SHE, SHISA8, SHROOM1, SIDT1, SIPA1, SIRAL2, SIX4, SIX5, SLC10A3, SLC12A2, SLC12A4, SLC12A7, SLC16A1, SLC16A12, SLC16A3, SLC16A5, SLC16A6, SLC19A1, SLC1A4, SLC20A2, SLC22A10, SLC22A24, SLC22A25, SLC22A6, SLC25A10, SLC26A2, SLC2A1, SLC2A3, SLC30A1, SLC38A11, SLC38A2, SLC38A3, SLC38A5, SLC39A10, SLC39A8, SLC3A2, SLC40A1, SLC43A3, SLC46A3, SLC49A3, SLC61A1, SLC6A12, SLC6A13, SLC7A1, SLC7A11, SLC7A5, SLC7A8, SLCO1A2, SLCO2A1, SLFN12, SLFN5, SMAD6, SMAD7, SMIM10, SMPD1, SMTN, SNAI2, SNCG, SNTB1, SOX17, SOX18, SOX7, SP6, SPAAR, SPARC, SPARCL1, SPATA22, SPDYE9, SPINK8, SPMIP11, SPON2, SPRTN, SPRY1, SPRY4, SRARP, SRGN, ST6GALNAC1, ST8SIA6, STARD4, STARD8, STC1, STC2, STING1, STOM, STOML3, STRA6, STXBP6, SULT1B1, SULT1C4, SULT1E1, SVIP, SYDE1, SYNE3, SYNGR2, SYNJ2, SYNM, SYTL2, TACC1, TAF13, TAGLN, TAGLN2, TAMALIN, TANC1, TAX1BP3, TBC1D8B, TBX1, TBX15, TBX18, TBX2, TBX3, TBX6, TBXA2R, TCAP, TCF15, TCIM, TCIRG1, TCN2, TDRD10, TDRP, TEAD4, TEK, TENT5C, TES, TESC, TFEB, TFF3, TFPI, TFRC, TGFB1I1, TGFBI, TGFBR2, TGFBR3, TGM2, THBD, THSD1, THY1, TIE1, TIMP1, TINAGL1, TJP1, TM4SF1, TM4SF18, TMC1, TMC4, TMC7, TMEM109, TMEM156, TMEM184A, TMEM204, TMEM255B, TMEM45B, TMEM71, TMEM74B, TMEM88, TMEM92, TMPRSS11F, TNFRSF10A, TNFRSF10B, TNFRSF10D, TNFRSF12A, TNFRSF14, TNFRSF4, TNFSF10, TNFSF15, TNFSF9, TNIP1, TNIP2, TNS1, TOE1, TPD52L1, TPM2, TPM4, TRH, TRIM34, TRIM38, TRIM47, TRIM5, TRIM58, TRPC3, TRPC6, TRPM6, TRPV4, TSC22D3, TSPAN10, TSPAN15, TSPAN9, TTN, TUBA4A, TUBB6, TWIST1, TXNDC5, UACA, UAP1L1, UBTD1, UNC5B, USP53, UTRN, VAMP5, VASN, VAV3, VCL, VEGFC, VIM, VIP, VIPR2, VSIG10L, VSIG2, VSTM4, VWA1, VWA2, VWF, WDR1, WFS1, WNT16, WWC2, WWTR1, XAF1, XIRP2, XKR8, XPNPEP2, YBX3, YES1, ZBTB7B, ZC3HAV1, ZDHHC12, ZFAND2A, ZFP36, ZFP92, ZFYVE28, ZIC1, ZIC2, ZIC3, ZIC5, ZNF366, ZNF467, ZNF503, ZNF575, ZNF593, ZYX

Column: mmc1.xlsx-Table_S7-Unnamed_24
Genes (1286): A3GALT2, ABCA2, ABCA3, ABCB6, ABCB9, ABCC10, ABCC2, ABLIM1, ABLIM2, ACD, ACER2, ACKR1, ACOT12, ACOT7, ACRBP, ACTN2, ACVR1, ACVR1C, ADAM11, ADAM23, ADAM8, ADAMTS19, ADAMTSL3, ADARB1, ADCY1, ADCY5, ADCY9, ADCYAP1, ADCYAP1R1, ADD2, ADGRB2, ADGRG2, ADGRL1, ADISSP, ADPRHL1, ADPRS, AFF2, AFF3, AGAP2, AGTPBP1, AHDC1, AHNAK2, AKR1C3, AKT3, ALDH1B1, ALDH8A1, ALKAL2, ALKBH8, ALS2CL, ALX4, AMER3, AMIGO1, AMIGO2, AMN, AMY2B, ANK2, ANK3, ANKH, ANKRD13B, ANKRD18A, ANKRD30BL, ANKRD34A, ANKRD36, ANKRD36C, ANKRD44, ANKRD45, ANKS1B, ANLN, ANO10, ANO8, AOC2, AP1AR, AP1G2, AP3B2, AP3S1, APBB3, APC2, APLP1, APOBEC4, ARFGEF3, ARG1, ARHGAP20, ARHGAP23, ARHGAP33, ARHGAP39, ARHGAP8, ARHGEF25, ARHGEF3, ARL10, ARL17B, ARMC5, ARPP21, ARTN, ASB13, ASCL2, ASXL3, ATL1, ATP11C, ATP13A2, ATP1A1, ATP1A3, ATP2B1, ATP2B3, ATP6V0A2, ATP7B, ATP8A2, ATXN7L3, AZIN2, AZU1, B3GALT1, B3GALT6, B3GNT4, B4GALNT3, B4GALNT4, B4GALT2, BACH2, BAIAP2, BAK1, BAP1, BBC3, BCAP29, BCL2, BCL7A, BCORL1, BEGAIN, BHLHE22, BICDL1, BLACAT1, BLOC1S3, BMAL2, BMPR1B, BRICD5, BRSK2, BSN, C12orf42, C16orf95, C1QTNF4, C1QTNF6, C1orf115, C1orf21, C1orf216, C1orf94, C20orf203, C22orf23, C3orf18, C3orf22, C3orf62, C3orf80, C4orf36, C4orf50, C7orf25, C8orf34, C8orf48, CACFD1, CACNA1B, CACNA1C, CACNA1E, CACNA1G, CACNA1H, CACNA1I, CACNA2D1, CACNB2, CACNB3, CACNG1, CACNG8, CADM3, CALN1, CAMK2B, CAMK2G, CAMK4, CAMKK1, CAMKV, CAMSAP3, CAND2, CAP2, CAPN14, CAPN5, CARMIL2, CARMIL3, CASKIN1, CASZ1, CATSPERQ, CBLB, CBS, CCBE1, CCDC13, CCDC148, CCDC154, CCDC178, CCDC184, CCDC24, CCDC62, CCDC71, CCDC71L, CCDC78, CCDC85A, CCL25, CCL27, CCNP, CCR10, CCSAP, CDH10, CDH11, CDH12, CDH13, CDHR2, CDHR3, CDK16, CDK5R1, CDK5R2, CDKL5, CDKN2D, CEL, CELF2, CELF3, CELSR3, CEND1, CEP170B, CERS1, CES5A, CFAP161, CFAP20DC, CFAP263, CFAP53, CFP, CGREF1, CHAC1, CHCHD6, CHD3, CHD5, CHL1, CHN2, CHPF, CHRD, CHRM1, CHRM2, CHRNB2, CHST11, CHST15, CHST8, CHSY3, CIC, CKM, CKMT1B, CLASP1, CLDN16, CLNK, CLUH, CNDP1, CNIH2, CNPPD1, CNTN4, CNTNAP3, CNTNAP3C, COG5, COL15A1, COL9A3, COLEC11, COMTD1, CORO2A, CPEB2, CPLX1, CPLX3, CPTP, CRHR1, CRIM1, CRIP2, CRMP1, CSGALNACT1, CSMD2, CSPP1, CSRNP2, CTIF, CTNNA2, CTNNAL1, CTRL, CTU2, CTXN1, CUZD1, CYP4X1, CYRIA, DAAM1, DAB1, DACT1, DBNDD1, DCAF12L2, DCAF4, DCLK1, DCLRE1B, DDX25, DDX28, DEF8, DENND1A, DENND6B, DGAT2L6, DGCR6, DGKE, DGKI, DHCR24, DIRAS1, DISP2, DLG2, DLGAP2, DLK2, DMTN, DNAH2, DNAJB2, DNAJB5, DNAJC14, DNAJC6, DNAL4, DNASE1L2, DND1, DNM3, DOC2A, DOCK9, DOHH, DOK4, DOK5, DPF1, DPH2, DPP6, DPYD, DPYSL2, DPYSL3, DPYSL4, DRAXIN, DRC4, DRC5, DRD1, DRICH1, DTNA, DTNB, DTX1, DTX4, DUSP18, DUSP2, DUSP22, DUSP7, DUSP8, DVL1, DYNC1I1, DYRK2, EBAG9, ECHDC3, EDA, EDARADD, EDIL3, EEF1A2, EFCAB6, EHBP1L1, EID3, EIF4EBP3, ELL2, ELMOD1, EML1, EMX1, ENO2, EPB41L1, EPHA3, EPHA5, EPHA6, EPS8, ERC2, ERFL, ERICH1, ERVH48-1, ERVMER34-1, ESRRB, ETV2, EXD3, EXO5, EXOC4, FAAH, FAAP100, FABP7, FADS3, FAIM2, FAM124A, FAM131B, FAM135A, FAM167B, FAM169A, FAM171A2, FAM20C, FAM228A, FAM229A, FAM234B, FAM241A, FAM78B, FAM81A, FASN, FAT2, FAT3, FAT4, FBLIM1, FBLL1, FBN3, FBXL16, FBXL19, FBXL2, FBXO41, FBXO44, FCHO2, FERMT2, FGF12, FGF13, FGF17, FGF22, FGF9, FGFR4, FJX1, FKBP1B, FLACC1, FLRT2, FNDC10, FOXG1, FOXO6, FOXP1, FRMD3, FRMD4A, FRMD4B, FRMPD4, FRRS1L, FRS3, FSCN3, FSD1, FSD1L, FSIP1, FTCD, FTCDNL1, FUT6, FXYD7, FZD1, GABBR2, GABRA2, GABRB1, GAL3ST3, GAL3ST4, GALNT3, GAREM1, GCM2, GDI1, GDPD3, GEMIN4, GFOD1, GFRA2, GJC2, GLI4, GLIS3, GLRA2, GNA11, GNAI1, GNAZ, GNB3, GNB5, GNMT, GOLGA6L4, GOLGA7B, GOLT1A, GPAM, GPD1L, GPR12, GPR137B, GPR139, GPR158, GPR162, GPR176, GPR22, GPR27, GPR68, GPR85, GPR88, GPRASP2, GPRIN1, GPS1, GPSM1, GRID1, GRIN1, GRIN2B, GRIP1, GRM1, GRM3, GRM7, GSDMB, GSDME, GUCA1B, GUCY1A1, GUCY1A2, GUCY1B1, GXYLT2, GYS2, HAGHL, HAPLN2, HCN1, HCN2, HCN3, HCN4, HDAC10, HDAC9, HEATR1, HECTD3, HERC3, HES7, HGFAC, HGH1, HHIPL1, HIPK4, HIVEP2, HIVEP3, HLF, HMGCLL1, HMGCR, HOMER2, HPCAL4, HPS6, HPX, HRH2, HS6ST1, HSD17B13, HTR7, HYAL1, HYCC1, ICA1L, ID2, IER5L, IGSF21, IGSF8, IL12RB2, IMPDH1, INA, INAFM1, INHA, INHBA, INKA1, INSYN1, IQCJ, IQCJ-SCHIP1, IQCN, IQSEC3, IRF2BP1, ISLR2, ISYNA1, ITGA3, ITGA8, ITIH4, ITPR1, ITPRIPL1, JAG2, JAKMIP1, JAKMIP3, JAZF1, JMJD1C, JMJD7, JPH1, JPH4, KBTBD11, KBTBD6, KBTBD8, KCNE2, KCNF1, KCNH3, KCNH5, KCNJ11, KCNK12, KCNK2, KCNK4, KCNQ2, KCNQ4, KCNQ5, KCNT2, KCNV1, KCNV2, KEL, KHDRBS2, KHK, KIAA0319, KIAA0408, KIAA0513, KIAA0930, KIAA1549L, KIDINS220, KIF16B, KIF1C, KIFC2, KIFC3, KIRREL3, KLC2, KLF10, KLF8, KLHL14, KLHL2, KLHL26, KLHL32, KLHL4, KLHL8, KNDC1, KREMEN1, KTI12, L1CAM, LAMA5, LARP6, LCMT2, LDB2, LDLRAD4, LEFTY1, LGALS8, LGI1, LGI4, LHFPL6, LHX2, LIMCH1, LIME1, LIN7A, LINGO1, LKAAEAR1, LMO4, LMTK3, LONRF2, LPL, LRATD1, LRCH1, LRFN1, LRFN2, LRFN3, LRFN4, LRGUK, LRP11, LRRC2, LRRC24, LRRC26, LRRC3, LRRC3B, LRRC47, LRRC4C, LRRC7, LRRC73, LRRN3, LRRTM1, LRRTM4, LTBP2, LVRN, LY6H, LYPD6B, LZTR1, MACROD2, MAGI2, MAGIX, MAMDC4, MAN1B1, MAN1C1, MAP3K9, MAP6, MAPK11, MAPK12, MAPK7, MAPK8IP1, MAPK8IP2, MAPRE2, MASP1, MAST1, MATCAP2, MATK, MB21D2, MBLAC1, MBOAT2, MC1R, MCF2, MCF2L, MCRIP1, MCTP1, MCUR1, MDH1B, MED13L, MED27, MEF2C, MEOX1, MEP1B, MFAP3L, MGAM2, MLLT3, MMEL1, MMP11, MMP24, MNMIP1, MOK, MPPED1, MROH6, MRPS2, MSH4, MSRA, MST1R, MSTO1, MTHFD1L, MUC20, MUC6, MYC, MYCN, MYLIP, MYO18B, MYO1D, MYO5B, MYT1L, NAA80, NAB2, NACAD, NAIF1, NALF2, NAP1L2, NAP1L3, NAV2, NAV3, NBEA, NBEAL2, NCALD, NCAM1, NCAM2, NCDN, NCK2, NCKAP5, NCOA1, NCOA2, NDFIP2, NDRG1, NDUFAF2, NEBL, NECAB1, NECTIN3, NEFL, NEFM, NEK6, NELL1, NELL2, NEO1, NEURL1, NEURL4, NEUROD2, NEUROD6, NFIX, NHS, NHSL1, NICN1, NIN, NKAIN1, NKAIN2, NMBR, NMNAT2, NOL6, NOP16, NOP9, NOPCHAP1, NOVA2, NOXO1, NPFF, NPIPA2, NPIPA3, NPIPA5, NPIPA9, NPIPB6, NPM3, NPR2, NPTN, NPY, NPY1R, NPY5R, NR4A3, NRBP2, NRG3, NRXN2, NSG1, NSMF, NTF3, NTNG2, NTRK3, NTSR1, NUDCD1, NUDT10, NUMBL, NUTM2D, NWD2, NXNL2, NXPE3, NYAP1, NYAP2, OLFM3, OPCML, OPRL1, OSBPL5, OSBPL6, OSTN, OVCH1, P4HA2, PAK5, PCBP4, PCDH10, PCDH11X, PCDH19, PCDHA1, PCDHA13, PCDHA4, PCDHA9, PCDHAC1, PCDHB12, PCDHB14, PCDHB3, PCDHB6, PCDHB7, PCDHGA11, PCDHGA2, PCLO, PCSK2, PCSK6, PCSK9, PCYOX1, PDIK1L, PDZD4, PDZD7, PEX16, PEX5L, PFKFB2, PFKFB3, PFKP, PFN3, PGAM5, PHACTR1, PHACTR3, PHKA2, PIAS4, PIGW, PIP5KL1, PITPNM1, PITPNM2, PJA1, PKHD1L1, PKIA, PKNOX2, PLA2G4B, PLCD4, PLCH2, PLCL1, PLCXD3, PLEKHA6, PLGLB1, PLPPR3, PLPPR4, PLPPR5, PLXNA1, PLXNA3, PLXNA4, PM20D1, PNMA3, PNMA6A, PNMA8C, PNPLA3, PNPO, PODXL2, POU2AF3, POU3F1, PPARG, PPEF1, PPEF2, PPFIA2, PPFIA3, PPFIBP1, PPP1R14C, PPP1R26, PPP1R9B, PPP2R2C, PRDM15, PRELID3A, PRICKLE2, PRKACB, PRKAR2B, PRKCE, PRKCZ, PRKG2, PRMT8, PRR36, PRR4, PRR7, PRRG3, PRSS23, PRSS51, PRSS53, PRSS55, PSD3, PTCH2, PTGES, PTH, PTK2B, PTPN13, PTPN18, PTPN2, PTPN5, PTPRD, PTPRF, PTPRK, PTPRN, PTPRN2, PTPRO, PTPRT, PUS7, PXMP4, QSOX1, QTMAN, R3HDM1, R3HDM4, RAB6B, RAC3, RAI2, RALGDS, RALGPS1, RALYL, RAMP3, RAP1GAP, RAP1GAP2, RASGEF1A, RASGEF1C, RASL10A, RASL11B, RASSF2, RASSF7, RBFOX1, RBM20, RBM24, RCE1, RCVRN, REEP1, REEP2, RELL2, REP15, RETREG1, RETSAT, RGL1, RGS17, RGS7BP, RHOBTB1, RHOU, RHOV, RIMBP2, RIMS3, RIMS4, RIN1, RIPPLY2, RNF150, RNF182, RNF207, ROBO2, RORB, RPP40, RPRM, RPS6KL1, RRAGD, RRH, RRM2B, RRS1, RSKR, RSPH10B, RSPH9, RSPO3, RTL6, RTL9, RTN2, RTN4R, RTN4RL1, RTN4RL2, RUNDC3B, RUNX1T1, RUSC1, RYR2, SACK1H, SAMD10, SAMD15, SAMD3, SATB2, SAV1, SBF1, SCD5, SCHIP1, SCN3B, SCN9A, SCRT1, SCUBE1, SDC1, SDK2, SEH1L, SEMA3B, SEMA3C, SEMA3F, SEMA4A, SEMA4C, SEMA6B, SEMA6C, SEMA6D, SEMA7A, SEPTIN5, SERINC1, SERPINE2, SERPINI1, SEZ6L, SFXN3, SGK1, SGPL1, SGSM1, SGSM2, SH2D4A, SH2D4B, SH3GL2, SH3GL3, SH3PXD2A, SHANK1, SHANK2, SHC2, SHISA7, SHISA9, SHISAL1, SHTN1, SIRT5, SLA, SLAIN2, SLC10A4, SLC13A3, SLC16A2, SLC16A7, SLC17A7, SLC22A1, SLC22A7, SLC25A14, SLC25A22, SLC26A4, SLC26A7, SLC2A13, SLC2A9, SLC33A2, SLC35A2, SLC35E4, SLC36A1, SLC38A1, SLC41A2, SLC44A5, SLC45A1, SLC45A3, SLC4A10, SLC4A3, SLC4A5, SLC52A2, SLC60A1, SLC6A15, SLC6A17, SLC6A20, SLC6A6, SLC7A9, SLC8A1, SLC8A2, SLC8A3, SLC9A6, SLC9B2, SLC9C2, SLCO3A1, SLITRK5, SLK, SMCO2, SMIM10L2B, SMKR1, SMPD3, SMPDL3A, SMYD5, SNAP91, SNAPC2, SNCA, SNCB, SNPH, SNTG1, SNTG2, SNX12, SNX32, SNX7, SORCS3, SOSTDC1, SOWAHB, SOWAHC, SOX12, SPATA1, SPATA9, SPEG, SPRN, SPRY3, SPTBN1, SPTBN2, SPTBN4, SRCIN1, SRD5A1, SRGAP1, SRGAP2C, SRRM4, SSBP2, SSC4D, SSX2IP, ST3GAL1, ST6GAL2, ST6GALNAC2, ST8SIA2, STAC, STK31, STKLD1, STMN4, STOML1, STRBP, STRC, STX1A, STX2, STX3, STXBP1, STXBP5, SULF1, SULT1A1, SULT1A3, SULT4A1, SUMO4, SYBU, SYN1, SYN2, SYN3, SYNGR3, SYNPO, SYT13, SYT4, SYT5, TADA2B, TAFA1, TAFA2, TAS1R3, TAS2R14, TAS2R30, TAS2R31, TBC1D10A, TBC1D26, TBC1D30, TBC1D4, TBC1D8, TBKBP1, TCTN2, TDRD9, TEC, TECTA, TEKT2, TENM2, TESK1, TFAP2E, TGFB2, TGFB3, TGFBR1, TGM1, THBS2, THSD7B, TIAM2, TICAM2, TINCR, TLE3, TLNRD1, TMCC2, TMEFF2, TMEM108, TMEM120B, TMEM121, TMEM145, TMEM150C, TMEM151B, TMEM185B, TMEM200A, TMEM229B, TMEM238, TMEM240, TMEM250, TMEM265, TMEM271, TMEM272, TMEM38B, TMEM59L, TMEM63B, TMEM64, TMEM74, TMEM81, TMIE, TMPRSS7, TMTC1, TNFAIP8, TNIK, TNPO1, TOMM40L, TOP1MT, TOP6BL, TPD52, TPH1, TPO, TRAF1, TRHR, TRIM3, TRIM35, TRIM46, TRIM67, TRIQK, TRMT6, TRNP1, TRPC4, TRPC5, TRPC5OS, TRPC7, TRPV5, TSNARE1, TSPAN14, TSPAN18, TSPO, TSTD1, TTC9B, TTLL12, TTLL7, TUB, TUBA8, TUBB8, TUBG2, TXK, UBE2Q1, UBL4A, UCHL1, UCK1, UCN, UCP3, ULK3, UNC119, UNC13C, UNC5A, UNC5C, USP35, USP46, USP5, UTS2B, VARS1, VASH2, VLDLR, VSTM2B, WDR97, WFDC2, WNT5B, WNT9A, WWC1, XKR9, YJEFN3, YKT6, YPEL4, ZBTB10, ZBTB18, ZBTB34, ZBTB6, ZC2HC1A, ZC2HC1B, ZDHHC11, ZDHHC2, ZEB2, ZFAND5, ZFP28, ZFTA, ZGLP1, ZMIZ2, ZNF135, ZNF17, ZNF205, ZNF215, ZNF296, ZNF304, ZNF319, ZNF337, ZNF385B, ZNF436, ZNF470, ZNF512B, ZNF619, ZNF628, ZNF688, ZNF768, ZNF775, ZNF792, ZNF804B, ZNF98, ZXDA, ZXDB
